Paper: PMC9889408
Source: Rummagene, which extracts columns of genes from supplementary tables. Genes are given as human symbols even where the study used another organism, and not in the table's order.

Column: 11033_2022_8089_MOESM5_ESM.xlsx-Sheet1-Unnamed_1
Caption: Supplemental Table 3 (XLSX 56 kb)
Genes (334): ZKSCAN1 ZNF41 NFATC1 LHX9 GLI3 JUNB TBP GATA2 MYF5 EPAS1 DMRTB1 MYOD1 PRDM1 RFX6 ZFP57 ZSCAN22 ESRRA ONECUT1 IRF1 CTCF OLIG2 ZNF382 PAX8 RARA TCF3 DUX4 PRDM16 NR1H2 TFE3 ZNF281 TP63 SREBF1 HOXD11 PAX5 NR2C2 CRX SPIB ETS1 MAFF STAT3 TCF4 VDR FOSL2 SIX4 ASCL2 HLF HOXD12 NR5A1 ARNT GSC NR5A2 ESRRG ETV2 RFX1 NKX2-2 EOMES MNT SCRT1 BHLHA15 SIX2 ZNF16 EBF2 ATF2 POU2F2 FOSL1 TBX6 ZNF528 HNF1B HOXD10 EGR2 PROP1 MITF IRF4 MAFB ZNF669 GATA4 GATA6 ATF3 JUND FOXM1 EHF E2F3 TAL1 HAND2 TFAP2C TFCP2L1 PBX2 PHOX2B PPARA ISL1 MAZ CLOCK TFAP4 E2F4 ZNF189 ELF5 ZBTB18 NPAS2 DDIT3 NR2E1 ZEB2 TEAD3 PBX1 ATF1 ZNF467 MYB NKX2-1 FOXK1 PPARG KLF6 NKX3-2 KLF10 TEAD4 STAT6 SOX2 ZNF416 FOXP1 SOX10 ZBTB33 NFIA JUN FOXF1 NRF1 THAP11 TBXT TRPS1 ZNF768 PGR ZNF7 BHLHE41 RFX3 TBR1 ATOH1 SOX9 FOXA2 MYBL2 PDX1 ELF3 FOXA3 ZNF317 EGR1 ZNF263 FOXH1 MYC AR ZNF519 GATA3 MAFA SNAI2 TFAP2A RELA GRHL2 REST HOXA9 IRF3 CEBPB LEF1 HOXA11 MEF2D CUX2 NEUROD1 ZNF264 HNF4A LHX2 RFX5 ELF1 KLF9 BARX1 ZFP3 WT1 BACH2 GFI1B STAT4 THRA NKX2-5 MAX SOX6 BACH1 HIF1A CUX1 ELF4 SP5 TWIST1 BHLHE40 GLIS3 SRF HOXC9 NR2F2 POU3F1 NR3C1 PAX7 PHOX2A PTF1A NR4A1 FOXD3 ZNF692 RBPJ PLAGL1 POU3F3 E2F7 KLF3 ASCL1 SOX15 FOXK2 BCL6 SOX3 NKX3-1 TCF12 TBX20 POU1F1 KLF1 ERG TGIF2 RUNX1 ESRRB STAT1 ESR1 HSF1 NANOG HOXD13 OTX2 MYBL1 MEF2A TEAD2 HOXA10 TGIF1 MEIS1 NFE2L2 MEF2B HOXB13 ZNF711 NR2F1 FOXO3 HOXA1 NFE2 ZEB1 RFX2 MYCN GLI2 THRB TCF21 ZNF165 SNAPC1 PRDM9 ELK4 FLI1 SP1 ZIC3 RUNX2 FOXL2 LHX1 PRDM15 ATF7 POU2F3 NFIL3 ZNF143 BMAL1 TWIST2 ETV1 PITX1 SIX1 NR1D1 PKNOX1 BATF IRF2 YY1 KLF4 TCF7L2 MAFK EBF1 SOX4 SPDEF SPI1 TCF7 ZBTB12 MYNN HINFP DMRT1 POU3F2 CDX2 HOXA13 SMAD4 GABPA HIC1 SOX17 FOXO1 E2F1 IRF8 FOXA1 CDX4 ZFX MYOG USF2 RORA ONECUT2 ZNF322 E2F6 NR2F6 NKX6-1 ZNF675 ZNF415 SREBF2 CTCFL ATF4 ETV4 KLF14 PRDM14 ZNF136 PBX3 USF1 TEAD1 KLF5 BCL11A DLX3 ZBTB7A ZNF652 GATA1 ZNF341 TBX21 DMC1 RORC SMAD3 PAX6 TBX5 NEUROG2 TP53 ELK1 HOXA2 SMAD2 POU5F1 SP2 MEF2C HOXB4 TP73

Column: 11033_2022_8089_MOESM3_ESM.xlsx-Figure_2C-Unnamed_1
Caption: Supplemental Table 1 (XLSX 16 kb)
Genes (53): ETV1 GATA1 RUNX2 FOXA1 ETV4 FOXK2 RARA ATF4 GATA3 HIC1 HOXA9 PGR RUNX1 LEF1 ESR1 AR VDR GRHL2 ELF3 GATA6 NR5A2 FOXM1 GATA4 PPARA ELF4 ESRRG GABPA SPDEF HLF EHF DLX3 ERG NR2F6 THRB CEBPB ESRRB LHX1 ETV2 THRA GATA2 ETS1 FOXK1 ELF5 DDIT3 ESRRA CTCF FOXO1 BHLHE41 LHX2 NR2F1 FLI1 NFIL3 NR3C1

Column: 11033_2022_8089_MOESM3_ESM.xlsx-Figure_3B-Unnamed_1
Caption: Supplemental Table 1 (XLSX 16 kb)
Genes (10): ESRRB JUNB NR2F2 ATF3 JUN THRB FOSL2 NR2F6 BATF ESR1

Column: 11033_2022_8089_MOESM3_ESM.xlsx-Figure_3C-Unnamed_1
Caption: Supplemental Table 1 (XLSX 16 kb)
Genes (32): FOXA1 ESRRA NR5A2 ETV4 THRB ELF4 HLF RARA ESRRG NFIL3 NR3C1 ETS1 NR4A1 NR2F1 FLI1 VDR RUNX2 ELF5 TCF3 DLX3 LEF1 ESRRB LHX1 NR2F2 FOXM1 LHX9 ESR1 NR2F6 ATF4 DDIT3 LHX2 CEBPB

Column: 11033_2022_8089_MOESM3_ESM.xlsx-Figure_4A-Unnamed_1
Caption: Supplemental Table 1 (XLSX 16 kb)
Genes (8): ESR1 TGIF2 RARA NR2F2 AR NR2F1 THRB TAL1

Column: 11033_2022_8089_MOESM3_ESM.xlsx-Figure_4B-Unnamed_1
Caption: Supplemental Table 1 (XLSX 16 kb)
Genes (8): FOXA1 FOXM1 ESR1 RUNX1 FOXK2 LHX1 POU1F1 E2F3
